Paper: PMC5918431
Source: Rummagene, which extracts columns of genes from supplementary tables. Genes are given as human symbols even where the study used another organism, and not in the table's order.

Column: 12920_2018_Article_349.nxml--Known
Caption: Through searching entire recently published biomedical papers since 201**5**  Literature search results on driver candidatesBCL2ERGFHITMAML2MYBL1MYCLPDGFRBPRKACASS18TERTTP63
Genes (21): GNAQ, ALK, EGFR, MYC, RUNX1, NRAS, FGFR3, HRAS, ERBB2, KIT, RB1, SMO, NPM1, MYD88, JAK2, IDH2, SDHB, FLT3, ABL1, FGFR2, DNMT3A

Column: 12920_2018_Article_349.nxml--Predicted
Caption: Through searching entire recently published biomedical papers since 201**5**  Literature search results on driver candidatesBCL2ERGFHITMAML2MYBL1MYCLPDGFRBPRKACASS18TERTTP63
Genes (24): NTRK1, WT1, FGFR1, NOTCH1, BCL6, RHOA, PDGFRA, IKZF1, SMARCB1, ETV6, RET, TET2, MYCN, ASXL1, PPM1D, NF2, CCND1, CALR, BAP1, ROS1, CEBPA, MET, H3-3A, PAX5

Column: 12920_2018_Article_349.nxml--Candidate
Caption: Through searching entire recently published biomedical papers since 201**5**  Literature search results on driver candidatesBCL2ERGFHITMAML2MYBL1MYCLPDGFRBPRKACASS18TERTTP63
Genes (18): FHIT, CRLF2, CISH, PDGFRB, SPINK1, TERT, SS18, MAML2, DUSP22, PRKACA, ERG, MYBL1, PLAG1, BCL2, MYCL, EWSR1, TP63, TFE3

Column: 12920_2018_Article_349.nxml--Gene
Caption: Through searching entire recently published biomedical papers since 201**5**  Literature search results on driver candidatesBCL2ERGFHITMAML2MYBL1MYCLPDGFRBPRKACASS18TERTTP63
Genes (11): FHIT, TP63, TERT, SS18, MYBL1, MAML2, ERG, MYCL, PDGFRB, PRKACA, BCL2
